Paper: PMC10643914
Gene lists read by software from the paper's tables and supplementary files (Rummagene). Names were converted to human gene symbols, whatever the organism studied; row order is not kept.

Column: jin-0015-0078-s01.docx-1-Target_gene
Caption: was defined by Annexin-V-FLUOS positivity (Roche). Antibodies used are specified in online supplementary Table **S1**  Supplementary data  Click here for additional data file
Genes (11): AIP CCR3 CCR4 FASLG IFNG IL13 IL2 IL4 IL5 TNF TNFSF10
